Paper: PMC9399786
Source: Rummagene, which extracts columns of genes from supplementary tables. Genes are given as human symbols even where the study used another organism, and not in the table's order.

Column: fnut-09-923590.nxml--Nearest_Genes_s
Caption: to independent and LD analyses, the three SNPs are therefore employed for conservative analysis (**Table 2**)  Details of GWAS studiesHFETMPRSS6WDR75—SLC40A1TFTFRCTFR2NAT2ABOARNTLFADS2TEX14
Genes (10): TF, TEX14, NAT2, TFR2, ABO, HFE, TFRC, BMAL1, FADS2, TMPRSS6
